Paper: PMC4828881
Gene lists read by software from the paper's tables and supplementary files (Rummagene). Names were converted to human gene symbols, whatever the organism studied; row order is not kept.

Column: 12920_2016_178_MOESM13_ESM.xlsx-ST10_Prioritized_by_Gene-Unnamed_1; 12920_2016_178_MOESM12_ESM.xlsx-ST9_Missense-Unnamed_2; 12920_2016_178_MOESM8_ESM.xlsx-SR_Protein-Unnamed_2; 12920_2016_178_MOESM14_ESM.xlsx-ST11_F_and_P_by_Patient-Unnamed_2
Genes (7): CHEK2, BRCA2, ATM, TP53, CDH1, PALB2, BRCA1

Column: 12920_2016_178_MOESM9_ESM.xlsx-TFBS_-_bolded-Unnamed_2
Genes (6): TP53, PALB2, CHEK2, CDH1, ATM, BRCA1

Column: 12920_2016_178_MOESM11_ESM.xlsx-ST8_Missense_in_6_Pt_or_More-Unnamed_2
Genes (6): TP53, ATM, PALB2, CHEK2, BRCA2, BRCA1

Column: 12920_2016_178_MOESM10_ESM.xlsx-ST7_Top_Changes-Unnamed_2
Genes (7): SRSF6, SNRPA, NUCLEOLIN, RBFOX2, RBM8A, SF3B4, ELAVL1

Column: 12920_2016_178_MOESM5_ESM.xlsx-ST3_Sanger_Primer_Sequences-Unnamed_1
Genes (5): BRCA1, BRCA2, CHEK2, ATM, PALB2

Column: 12920_2016_178_MOESM7_ESM.xlsx-Splicing-Unnamed_2
Genes (6): ATM, CHEK2, TP53, BRCA1, CDH1, BRCA2
